Source: Rummagene, which extracts columns of genes from supplementary tables. Genes are given as human symbols even where the study used another organism, and not in the table's order.

Genes (14): MAFF, FOSL2, JUNB, ATF3, EGR3, FOS, KLF6, KLF2, CREM, ZFP36, EGR1, NAB2, FOSL1, JUN
Column: msb4100195.nxml--Gene_symbol
Caption: loops relying on newly synthesized components, a collection of IEGs and delayed-early genes (DEGs; **Table I**)  IEGs and DEGs downstream of RTKsIEGFOSaJUNaEGR1DEGKLF2KLF6ZFP36JUNBFOSL1FOSL2NAB2MAFFEGR3DUSPsATF3CREMNFKBIA (IKBα)NFKBIE (IKBɛ)

Paper: PMC2174628
